Paper: PMC9109340
Gene lists read by software from the paper's tables and supplementary files (Rummagene). Names were converted to human gene symbols, whatever the organism studied; row order is not kept.

Column: 12935_2022_2582_MOESM1_ESM.docx-3-Target_gene_miRNA
Caption: We have previously reported that miR-**1**  Additional file 1: Figure S1. SAHA and FK228 induce the expression of pri-miR-129-2. Figure S2. HDAC inhibition increases acetylation and apoptosis, while decreasing cell viability of HCC cell lines and normal liver cell lines. Figure S3. miR-129-5p prohibits TGF-β-mediated SOX4 overexpression and cell migration. Figure S4. HDGF is a target of miR-129-5p. Figure S5. HDGF is enriched in RISCs after miR-129-5p transfection. Figure S6. HDAC inhibition reduces HDGF expression. Figure S7. HDGF knockdown exerts distinct tumor-suppressive effects in Wnt-inactive HCC cells. Figure S8. Migration capacity of HepG2, Huh6, and Huh7 cells. Figure S9. Densitometric analysis of western blot assays. Table S1. Primer for cloning of luciferase reporter vectors. Table S2. siRNAs and miRNA mimic for transfection. Table S3. gBlocks gene fragments (IDT). Table S4. TaqMan Assays for quantitative real-time PCR. Table S5. Antibodies for AGO2-IP
Genes (5): CDH1, HDGF, SOX4, TBP, VIM
